Paper: PMC7948412
Source: Rummagene, which extracts columns of genes from supplementary tables. Genes are given as human symbols even where the study used another organism, and not in the table's order.

Column: main.nxml--Protein
Caption: proteins (Fig. 2A), which includes signaling proteins, transcription factors, and proteins involved in proteostasis (**Table 1**)  List of 24 putative KLHL15 substrates identified by the two-step in silico screenATXN2AXIN1CACNG8CADH3DCLK1DCLK2DCXDIXDC1DUSP2EPB41L2HERC4PDE8PDZD8PPP2R5BPPIAL4CPSMG2PTPN4RABL6ARBBP8TCF20TMEM161ATRPS1USPL1ZFP37
Genes (21): ATXN2 AXIN1 CACNG8 DCLK1 DCLK2 DCX DIXDC1 DUSP2 EPB41L2 HERC4 PDZD8 PPIAL4C PPP2R5B PSMG2 PTPN4 RBBP8 TCF20 TMEM161A TRPS1 USPL1 ZFP37
